Gene lists read by software from the paper's tables and supplementary files (Rummagene). Names were converted to human gene symbols, whatever the organism studied; row order is not kept.

Genes (760): FOS IQGAP1 MMP8 E2F1 GINS1 CDH13 PC PAMR1 ZNF23 IGF1 IQGAP2 MTOR CPEB3 TYMS MYC CDC25C RARA GPBAR1 FATE1 FUT4 NLRC3 MECP2 BCHE SHBG HDAC1 RPL36AL EGR2 ASS1 MMP2 MAGEC2 YAP1 TACC3 SAA2 MMP12 EFNA1 CDKN2C CD5L SOD1 CBR1 ME1 BCL2L1 APEX1 MGLL CDK1 CES1 APOA1 HSD3B2 ABCB11 CYP1A1 FTCD GNAZ INPP4B GJB1 SLC26A6 SLC25A47 HTR2B FABP1 PDGFB CP TGM2 SRGN PTGS2 GFER ADH1B MT1A ACAT1 TIMD4 MCM10 PYGB IFNA1 CYP2E1 ADGRG7 CCBE1 KNG1 SOCS2 F2 FAH LILRB5 CLTRN CXCL14 CA2 HSPA8 ALDH4A1 DNASE1L3 VASN HMGCS2 CSTB LAMP2 SERPINC1 DCXR SREBF1 YTHDF2 CNDP1 SRPX MBNL2 FAM111B LIFR IGF2 UBE2E2 FBP1 GSK3B DDR1 PTK2 KRAS CLEC4G SNRPE MBNL3 PUF60 AR KHK CFP ALDOB HNRNPA2B1 RAC1 HAO1 ADORA3 CETP LYVE1 NR3C2 HDAC2 ORC1 C1R PTEN ZIC4 HSD17B12 APCS TAT PEMT DEPDC5 SKA1 MSH5 THY1 NUSAP1 FGFR3 SLC10A1 RIDA GLB1 ALDOA KIF14 CRHBP KIF11 SERPINA4 MET NDRG1 RPSA HERC5 ITPR2 SPARC A2M CSPG4 SERPINF2 VCAM1 CENPU TUBB SCAP OPRK1 HSPA5 CDKN1A DPYD MAGEA1 FGG TRIM24 FBXL18 MMP3 EXO1 CDCA8 PRC1 GPR158 HTATIP2 HJURP FCN3 TICRR CCN2 MMP1 EGFR GNMT ATP1A1 AGXT TGFB1 FANCI ALDH1L1 COLEC10 PRDX2 GABBR1 ANXA4 RUMY2 PPP1R1A HOXA10 STMN1 ACKR5 CDKN3 PTH1R CYLD PGK1 ACSL1 CSRNP1 ALDH2 COL15A1 ALDH1A1 IQGAP3 UGT2B7 PITX1 RBP4 OPRM1 COX7B2 RPLP0 ROBO1 FEN1 TNFSF10 DCAF4L2 EPS8L3 GYS2 KLF5 TDO2 TERT KIT FDFT1 ECM1 RAD54L HMGA1 DIPK2B UROC1 NAT2 FLT4 COL1A1 CCNE1 TRIP13 STAB2 NR3C1 CNR1 ARG1 S100A6 RGN CYP3A5 ADAMTS13 CDT1 MAPT HAO2 EIF3H MTHFD1 ACE2 EIF2AK3 CTSB TGFA HDAC6 ARID2 UBE2C MFSD2A SREBF2 NCSTN OPRD1 SLIT2 TSC1 PLVAP OLFML2B HSPB1 PGD BNIP3 WDR76 GPC3 HAMP PIK3CA SLC2A1 HSP90B1 KBTBD11 UHRF1 F2R CEP131 CYP2J2 RACGAP1 NR1H4 TNF HSPA1B C8A PLK1 CASP8 SPARCL1 DBH MVK TTK CDK4 KRT8 VIM IRS2 GLI1 EAF2 HGD PARP1 RETREG1 PYCARD ACADVL ACSL4 BRAF EPHX1 ABCB4 SFN UMPS CSMD1 CASP3 CD14 CCR1 PLAC8 KIFC1 SKP2 TJP2 HSD17B4 TGM3 ZIC5 MAD2L1 ACACA CA1 ARID1B HBA2 CENPA CPB2 B2M CEL ATG7 STAT1 GDF2 SCD CENPE BIRC5 PNPLA3 SLC16A2 GADD45G HMMR G6PD GSTM1 HNRNPC NR1I3 ECT2 GSTP1 APC TCF19 GTSE1 WDR62 SERPINA1 BSG IGFBP3 CYP2A7 DEPDC1B CHAF1B XAGE1B APOF PLG QDPR AFP ETFA FANCD2 CLEC4M RSPO3 ADH4 MCM2 DIRAS3 AOX1 ADH6 AXIN1 ALDH1B1 IGF1R TTC36 FAM180A GNAO1 ACLY NR1H2 USP2 GPM6A KIF18A CD276 CCNF CYP17A1 KIF23 ASPM NELFE GLUD1 ESR2 TRDMT1 CCL3 RBMY1A1 EGF GMNN PHLDA1 TIMP1 MKI67 EGR1 AURKA RPS6 PDGFRB HMGCR PDGFRL LCAT SLC5A1 CD163 PKP1 ALAS1 RIPOR3 CYP2B6 PKMYT1 CEBPB TPX2 NOTCH3 CLEC1B CXCL12 SELENBP1 GLUL NME1 PRDX1 FCN2 RFC4 ARHGAP11A RND3 TMEM70 NR0B2 PPIB TEDC2 ANGPTL6 MT1F CCN1 CCT5 MICA CCNB2 MBTPS2 TK1 SSRP1 ADAM17 AADAT PGR BMPER FGL1 INMT ITIH2 ENO1 LRRC1 DCN NCAPG ISG15 NEK2 KEAP1 SCAMP3 RCAN1 ETS2 UBD SERPINA6 PDK4 DNAJC6 OLFML2A SGK1 VTN CDCA5 SLC22A1 PARK7 CTSD NCAPH SRD5A1 RPS6KA3 CCND1 RHOB KLKB1 ACHE CDK14 BHMT CLU PON3 HOXD9 TLR4 CAP2 FGF19 PITPNM3 ASPG ATP8B1 ZIC2 GBA3 IGF2BP3 CENPF ITIH4 SPRTN HSP90AA1 TP53 ADAMTS1 HHIP EZH2 PYGL NME2 MAGEA3 MYB TFPI2 ABCB1 HGF UBE2T IGBP1 COL1A2 ESR1 IFI27 CCL14 ESM1 THBS1 ABCC4 GDF15 TROAP ZFP36 SLC2A2 HSD17B10 ERBB4 MCM6 CA3 SKA3 TMED2 SERPING1 HMGB2 NPM1 RB1 FH CEBPD MPO SLC22A2 ADH1C LYZ HPD ALDH3A2 OIT3 CENPM LETM1 REG3A STAT3 AURKB CAT CYP1A2 PCLAF LPA ILF2 CDKN1B ACY1 GHR CELSR3 CXCL8 ERP29 SACK1D FGF4 KIF4A CYB5A MAT1A ERBB2 NAMPT MAGEA6 TF VEGFA KIF20A CYP27A1 PEG10 ADD1 CES2 PRDX6 CDC6 CAPG GRHPR NDC80 NUF2 HSD17B6 CYP2C8 RHOA JDP2 UCHL1 ACTB FGB GC FABP5 PPARG TTR FLVCR1 CNR2 SFRP1 PROZ CNTNAP4 CKAP2L GAPDH SULT2A1 C9 THEM4 ADRA2B NEIL3 PDIA3 PBK AKR1C2 CEP55 IDH1 FN1 KDR CYP2A6 TATDN1 CTH SLC22A10 NFE2L2 HDAC3 CYP27B1 NNMT KMT2C CPS1 MMP10 C6 RPS5 HPX NREP PPP4R3C ACOX1 AKR1B10 BUB1 DEPDC1 CRP FST SRD5A2 CSF2 MRO ERBB3 LRAT COPS5 PLXDC1 HGFAC STAT4 BUB1B HOXA13 MT2A FGF3 TSLP CDC45 HAAO NFKBIA ARID3A RRM2 KIF15 MLXIPL HDGF JUN E2F8 LPGAT1 ACAA1 INS-IGF2 PCNA PHB1 CEBPA MBTPS1 MMP9 PNPT1 IL1RAP SLC7A2 ADRA1A ARID1A IL6 S100A10 CTNNB1 SPC25 CCNB1 TONSL CYP4A11 FOSB FASN VDR IL12RB2 APLN ATP5PD TCIM KMT2B CDKN2A CLIC1 APOC3 CDCA2 CYP3A4 IRF3 CCT3 PGM1 PCK1 KCNN2 MYBL2 SSX1 TH MDK CYP2C9 ZWINT DLGAP5 SOD2 BCO2 IGF2R ASF1B ANXA2 ANLN VIPR1 PGRMC1 PKM KIF2C RUNX3 MARCO HSPA9 PCK2 TAGLN2 IRS1 ACADSB KDM8 CD34 CYP39A1 IGFALS MELK MMP13 ALB PTTG1 RNF157 MYCBP CCNA1 CD274 ACO2 CDCA3 CFH TALDO1 TNFRSF10A GABRD KMT2A TPM2 KIF18B TST MT1E BID VSIG4 DTL NCOR2 SLC5A5 ATM IFIT1 CDC20 IRF2 TRAIP ITIH3 EHD3 RTP3 IGF2BP1 FOXM1 MOGAT2 SLC10A2 SCP2 BDKRB2 ST6GAL1 ACE TOP2A SOCS3 PZP ARHGEF39 MED1 CBX1 BTG2 RRM1 CD24 FCGRT IL1RN SHH FGA PCSK6 HRAS RBP1 HSD11B2 ACAA2 COMT FZD7 CENPW
Column: Table_2.xlsx-Sheet1-Unnamed_1
Caption: five databases including OncoDB.HCC, Liverome, TTD, KEGG, CTD, and GeneCards, which presented specifically in **Supplementary Table 2**  Click here for additional data file

Genes (82): MMP1 MMP2 CYP3A5 EGFR MBNL3 ABCB11 SLC10A2 ABCC4 SERPINA6 MMP10 IRF3 SRD5A1 CA3 SHBG SRD5A2 VDR NR3C2 SHH GSK3B OPRD1 BCHE SLC5A1 NR1H4 ESR1 TAT MBNL2 FABP1 HTR2B MYB SLC22A2 ACHE EIF2AK3 GLB1 AKR1B10 CEL ACE CA1 HDAC3 PGR MGLL SFRP1 NR1I3 HDAC1 CYP17A1 CNR1 ADAM17 UGT2B7 ERBB2 ACE2 AR ST6GAL1 MMP12 KLF5 PARP1 ERBB4 CYP27B1 CASP3 HDAC6 CA2 OPRK1 ATP1A1 HSD17B12 ERBB3 SLC10A1 F2R NR3C1 MMP8 G6PD HDAC2 HSD11B2 GFER ESR2 GABBR1 BDKRB2 CYP3A4 TNFRSF10A MMP13 OPRM1 MAPT MMP3 GPBAR1 CNR2
Column: fphar-11-00414.nxml--Gene_name
Caption: databases including OncoDB.HCC, Liverome, TTD, KEGG, CTD, and GeneCards, which presented specifically in Supplementary **Table 2**  Hepatocellular carcinoma-related targets of Huachansu capsules (HCSCs)SRD5A1AKR1B10NR3C1SLC10A1VDRTATHSD11B2ARATP1A1SLC10A2UGT2B7CYP27B1CYP3A4MAPTOPRM1OPRD1OPRK1MBNL2MBNL3BCHEACHEABCB11SERPINA6G6PDGABBR1GPBAR1NR1H4NR1I3SHBGBDKRB2ABCC4ST6GAL1MMP3MMP1MMP10MMP8MMP12MMP13GFERACEACE2ADAM17CELCYP17A1MMP2EIF2AK3CASP3MYBPARP1IRF3CYP3A5TNFRSF10AGSK3BCNR1ESR1ESR2CNR2CA1CA2NR3C2SHHHDAC1HDAC3HDAC2FABP1PGRSLC22A2SRD5A2HSD17B12HTR2BEGFRERBB2ERBB4ERBB3KLF5CA3SFRP1F2RMGLLGLB1HDAC6SLC5A1

Genes (127): HDAC1 OPRL1 CYP27B1 GRIN1 CHAC1 CYP17A1 GABRB2 PRKAR2B HTR1B ATP12A GABBR1 MMP12 CASP3 ERBB2 HSD11B2 GRIN2D TAT HSD17B3 NR1I3 HDAC3 ACE2 MMP10 ABCB11 CEL NR3C2 BDKRB1 TNFRSF10A ST3GAL1 ESR2 SRD5A2 G6PD CA4 EIF2AK3 ESR1 TBXA2R CHAC2 CHRM1 ST3GAL2 GFER HTR2B IRF3 HDAC2 HTR2C MYB MMP13 SLC22A2 MC1R SHBG TDP1 SFRP1 HTR2A PHKA1 UGT2B7 CELA3A GLB1 HSD17B7 OPRK1 ERBB3 MAPT MMP27 NDUFAB1 CYP3A5 GRIN2C MBNL2 SLC5A1 OPRM1 ADAM17 CA3 PGR SRD5A1 CA1 HDAC6 ST6GAL1 CNR2 MBNL1 F2R NR1H4 SLC10A1 SLCO4C1 MMP2 CELA3B KCNH6 EGFR SLC10A2 BDKRB2 CELA2B NR3C1 GPBAR1 PARP1 REST HSD17B12 MMP1 ACE AKR1B10 VDR MMP3 MGLL FAAH GNAS ERBB4 SHH BCHE FABP1 MBNL3 HTR1A AR SLC22A3 HTR3B CTRC ACHE SERPINA6 ATP1A1 GSK3B KLF5 HTR3A POLB CNR1 CA2 SLC5A2 OPRD1 CELA2A MMP8 ABCC4 CYP3A4 GRIN2B CELA1 GABRG1
Column: Table_1.xlsx-Sheet1-Unnamed_3
Caption: The remaining 134 targets shared the common compounds. The detailed information was presented in **Supplementary Table 1**  Click here for additional data file

Genes (77): CYP3A4 TAT ACE CYP27B1 HDAC3 CYP3A5 SLC10A2 MBNL2 FABP1 CASP3 BDKRB2 HDAC6 KLF5 NR3C1 ERBB4 CNR1 CEL AKR1B10 EGFR MGLL MMP2 SHH ABCB11 NR1H4 CA2 HSD17B12 EIF2AK3 ACE2 SLC5A1 SERPINA6 ABCC4 MMP3 ESR1 SRD5A2 PARP1 NR3C2 MMP8 OPRK1 SRD5A1 MMP12 SHBG MMP1 ESR2 ERBB2 NR1I3 GSK3B MMP10 CNR2 ATP1A1 SLC10A1 ACHE ERBB3 SLC22A2 CYP17A1 SFRP1 HTR2B UGT2B7 F2R HSD11B2 MMP13 OPRM1 IRF3 PGR GABBR1 HDAC2 G6PD BCHE TNFRSF10A OPRD1 ADAM17 GPBAR1 AR HDAC1 MYB VDR MAPT GLB1
Column: Table_3.xlsx-Sheet1-Supplementary_Table_3_The_detailed_information_of_PPI_network
Caption: MMP2 were likely to be the key targets of HCSCs to inhibit HCC ( **Supplementary Table 3**)  Click here for additional data file

Paper: PMC7145978
